Paper: PMC10188339
Gene lists read by software from the paper's tables and supplementary files (Rummagene). Names were converted to human gene symbols, whatever the organism studied; row order is not kept.

Column: aging-15-204682-s002.xlsx-Sheet1-Supplementary_Table_1_Symbols_and_categories_of_the_1_555_ZNFs; aging-15-204682-s002.xlsx-Sheet1-Unnamed_1
Caption: Raw data of 1555 zinc finger genes (**Supplementary Table 1**)
Genes (1549): ZNF717, ZNF414, RTL4, LIMA1, PLEKHF2, RBM27, ZNF185, ZBTB47, TRAFD1, ZNF732, RNF19A, ZNF627, SRSF7, ZNF132, PCGF6, ZKSCAN8, ASH1L, CREBBP, ZBED8, LHX9, BSN, ZNF816, SCAPER, ZNF160, RFPL4AL1, ZFP62, ZNF486, ZNF181, ZNF438, RNF186, RNF216, TRIM43B, ZNHIT1, ZNF417, ZNF865, PHF3, PHF21A, MARCHF9, ZNF184, FGD6, ZDHHC11, ZNF471, FEZF1, RNF207, ZNF99, BAZ1B, NR0B2, PDLIM7, ANKMY1, DBF4B, ZNF664, ZNF286A, RNF122, ZNF572, PRDM10, TOPORS, ZNF138, PPARD, UTRN, MYNN, ZDHHC14, PYGO2, HNF4A, PIAS4, OBI1, ZNF598, ZNF711, PEX10, MORC2, ZNF7, ZNF610, PHF12, ZSCAN5C, ZNF700, ZNHIT6, ZNF774, MICAL3, BNC2, BAZ2B, ZMAT3, RYBP, RNF6, RREB1, SUZ12, ZNF84, ZSCAN30, ZNF107, MICALL2, ZNF519, ZNF556, ZFP37, ZNF436, EWSR1, TRIM68, ZKSCAN7, ZKSCAN2, ZNF697, RNF114, RXRB, ZNF75A, TRIM3, ZNF121, ZBTB7C, KDM2B, SHPRH, PHF19, ZNF396, HELZ, LIMK2, ZNF746, ABLIM2, TRIM7, HIVEP3, ZSWIM5, ZNF552, JADE1, ZNF428, TCF19, DYTN, ZFYVE9, RFPL4A, KDM5A, MNAT1, ZNF516, ZNF668, ZXDC, SP140L, ZDHHC11B, RNF121, RARB, ZNHIT3, ZNF141, NFXL1, ZNF501, ZNF142, RUFY2, RNF212, ZNF79, AIRE, DCST1, PHF1, MYCBP2, ZFPM2, ZFAND3, CBLL2, ZNF608, SALL3, RAG1, BCL11A, ZNF205, ZNF567, ZFYVE19, ZC3HAV1, ZNF33A, TOP3A, PHF7, ZNF446, GATA5, MARCHF5, CBFA2T3, TRIM43, ZIC3, RXRA, RNF222, NR2E1, NUP153, ZNF561, RNF213, PCGF2, TTF2, TRIM17, ZBTB33, MORC1, TAF3, ZRSR2, ZNF239, PPARA, ZSWIM3, MTA1, ZC3H7B, MYT1L, BARD1, ZBTB7B, FEZF2, ANAPC11, NR6A1, KRABD4, TRIM26, RBM22, ZSWIM9, ZNF641, ZNF555, SCAF11, BRD1, PHF6, RORC, RNF10, RNF5, ZNF227, MICAL2, WT1, RNF157, ZNF784, ZNF606, TRIM48, HIVEP2, RFWD3, ZC2HC1A, THAP3, ZNF90, MARCHF1, ZFP2, MARCHF2, ZDHHC9, ZCCHC9, BMI1, ZNF844, ZDHHC7, PLAGL2, DPF1, SNAI1, ZNF586, RNF8, ZNF837, ZZZ3, MECOM, ZNF425, ZDHHC3, ZNF683, ZNF319, NR3C2, IGHMBP2, ZNF461, INTS12, ZNF778, MARCHF3, RUFY3, ZBED2, PHF11, SMYD2, ZNF620, ZBED1, ZNF707, TRIM25, ZC3H11B, TRIM55, RORA, PHRF1, ZNF449, ZNF287, ZNF69, PIAS3, ZNF551, GLI4, ZNF483, PGR, NEURL1, RAPSN, ING1, SP7, ZNF688, TRIM27, ZNF45, ZNF563, PCGF1, KLF11, ZNF354A, ZNF334, APLF, LONRF2, RNF149, RNF139, ZNF479, ZNF112, LMO2, ZNF577, ZFP90, ZNF791, ZNF691, TRPS1, ZNF679, ZZEF1, MLLT6, ZSWIM7, TRIM11, NSD2, PARP1, TRIM31, ZNF831, PHF10, ZFP57, ZC3H12D, ZNF10, RNF4, PRDM15, RNF123, ZNF623, PIAS2, BNC1, ZFP3, ZNF621, ZCCHC17, FUS, RNF227, LMX1A, ZNF273, ZBTB38, ZNF182, MYT1, GLI3, RBM4B, ZNF678, NEIL3, GLI2, ZC3HAV1L, LONRF3, TRIM40, LHX1, ZNF549, ZYX, ZNF568, JAZF1, ZFR2, ZNF155, ZSCAN9, ZNF174, TSHZ2, LPP, TRIM67, ZNF71, ZNF169, ZNF470, ZNF197, ZNF727, ZAR1L, UHRF2, ZDHHC21, MYLIP, ZBTB22, TET3, DTNB, TRAF6, PATZ1, ZNF823, ZCCHC2, ZNF292, ZNF514, ZNF747, ZNF574, ZNF17, PRKRIP1, RAD18, MBNL2, ZNF135, ZBED6, PDLIM5, PRDM4, ZNF585B, ZNF34, ZC3H12C, DTX2, RNF187, ZNF888, ZSCAN31, PRICKLE4, MEX3A, ZDHHC17, MICAL1, LMX1B, RNF141, TRIM49B, ZNF883, ZNF770, PHF13, YAF2, ZNF32, ZNF695, KDM1B, FANCL, RNF170, LTN1, LHX5, OSR2, ZNF281, ZBTB41, SALL1, LMCD1, ZNF444, ZNF76, PRDM14, ZIC2, BRCA1, PDLIM4, ZNF442, ZBTB44, ZBTB49, LIMS3, NSMCE2, INO80B, HOMEZ, PLEKHF1, PHF23, LIMCH1, ZNF768, DDX59, ZNF382, TRIM34, KLF15, CBLB, ZNF830, ZNF527, ZNF638, MBNL1, SMYD4, ANKZF1, ZNF699, ZBTB26, ZHX3, RNF40, ZNF705D, ZC2HC1B, TRIM42, RNF185, FLYWCH1, ZNF234, TUT7, ZKSCAN4, ZNF20, NANOS1, RNF7, ZSCAN12, ZNF302, ANKFY1, TRIM2, ZNF783, KLF2, RNF145, CGRRF1, ZNF558, ZNF729, ZNF207, ZNF18, RC3H1, CAPN15, HLTF, FGD2, COP1, ZNF70, ZNF431, ZC3H8, EP300, ZNF709, TRIM62, ZMIZ2, ZBED4, MTMR4, ZMYM4, PLAG1, KAT8, RNF166, THAP2, ZC3H13, RBM5, ZFP92, ZXDB, ZNF326, ZBTB3, DIDO1, ZFP42, HINFP, ZNF77, RNF146, NR2E3, RSPRY1, REPIN1, MIB2, ZNF718, ZNF808, RNF25, LASP1, ZNF721, ZNF836, ZBTB17, ZDHHC6, ZNF492, ZNF576, ZBTB21, ZNF766, ZHX1, TRIM15, ZNF592, MDM4, ZFP36L2, ZFR, SMYD1, PRR3, PHF21B, BFAR, ZNF117, ZC3H3, ZNF672, AR, ZNF589, ZNF611, LIMD1, APEX2, ZNF528, RNF133, NR5A1, GATAD1, ESR2, ADNP2, PRDM6, DPF3, RNF181, TRIM64, KDM5C, LHX4, RBCK1, TRIM77, ZBTB6, SH3RF2, TRIP4, EGR4, ZCCHC4, RUFY1, ZNF215, SYVN1, CNOT4, RNF208, ZNF148, ZMYM2, ERI2, ZNF862, ZNF658, GATA4, THAP9, RORB, ZCWPW2, DZIP3, ZNF800, ZNF391, ZNF536, ZNF488, PHF2, ZMYND15, ZNF684, VPS8, ZNF280B, LMO7, ZNF440, ZMYND8, ZCCHC10, RNF38, CBL, ZNF335, ZNF250, ZDHHC15, PDZRN4, ZNF677, RTP2, RNF138, RNF151, SNAI2, RNF43, RBM4, ZNF607, ZDHHC8, TRIM63, ZSCAN5B, ZIC4, PRDM1, ZMAT1, ZBTB24, ZCCHC14, NRAP, SMYD5, ZNF667, MSS51, ZNRF1, RCHY1, BCL6B, ZBED5, PRDM16, ZCRB1, TRIP6, TRIM50, ZNF780B, ZNF454, MARCHF8, ZNF26, ZNF554, GATA2, TRIM52, MSL2, ZNF534, ZNF300, RNF24, BCL11B, KRABD5, BRPF3, ZFAND6, GLIS1, PML, ZDHHC20, ZNF337, SP2, ZNF230, ZNF512, PHF24, CHD4, ZNF146, ZNF550, SP8, ZNF256, CRIP2, ZNHIT2, ZC3H14, DRP2, TRIM33, HIC1, MKRN1, KLF17, SNAI3, ZBTB20, PJA1, CBFA2T2, ZNF317, ZNF584, THRA, ZC3H4, ZNF267, LHX6, RNF225, ZNF341, CSRP3, RNF103, ZNF674, LPXN, NR2F2, ZNF696, TRIM8, TAB3, ZRANB3, ZGLP1, TRIM37, DNMT1, ZNF776, ZBTB39, CRIP3, RFPL4B, ZNF787, DZIP1, SCAND3, IKZF5, BCL6, MDM2, RNF135, ZNF629, ZSCAN2, NANOS2, TRIM10, DMD, SIAH1, RNF39, ZFP14, ZNF66, ZBTB35, ZCCHC7, DPF2, ESR1, LDB3, ZNF157, TRIM9, ZFP69, ZNF547, ISL1, ZNF730, ZFAND1, ZNF510, TRIM6, JADE3, ZIM3, ZNF275, RBM10, TRIM41, TRAF3, ZBTB5, ZNF232, ZNF705A, CHD3, ZNF48, RFFL, KCMF1, ZSCAN21, ZNF443, ZNF737, TRIM36, RBSN, ZNF665, ZGPAT, SIAH2, ZNF613, ZNF750, ZNF219, CRIP1, ZNF221, TRIM73, ZEB1, ZCCHC12, ZFPM1, ZBTB10, KAT7, ZNF615, ZNF562, ZBBX, PHF20, SALL4, UNKL, TEX13A, ZDHHC18, ZNF662, ZNF136, ZNF264, ZNF41, TAB2, ZNF217, ZNF878, TRIM22, ZBTB12, ZNF570, ZDHHC12, RLF, RNF223, ZNF559, RNF144B, AJUBA, ZNF222, ZNF345, ZNF581, ZNF704, RNF125, ZNF713, ZDHHC23, ZNF81, MBD1, MUL1, TES, ZSCAN16, ZNF518B, ZNF385A, ZNF100, WDFY3, ZNFX1, ZNF560, ZNF284, RNF113B, IKBKG, ZMYND12, CXXC4, KLF16, RNF220, ZFP28, DTX3, ZMYND19, ZNF485, ZNF728, MICALL1, ZNF616, ZNF280D, ZNF772, GATA3, ZNF676, ZNF177, TRIM56, ZSCAN25, ZNF626, GZF1, TRIM66, ZNF764, ZNF738, ZNF316, ZBTB7A, ZNF582, RNF180, MEX3C, PRICKLE3, ZNF80, NR4A3, BAZ2A, ZNF671, CTCFL, ZNRF4, EEA1, ZNF124, ZRANB1, SP6, ZNF202, ZNF669, TUT4, ZCCHC3, ZNF532, ZCCHC24, HIC2, ZNF251, ZNF283, ZNF575, TRIM44, ZNF384, TRIM21, ZNF593, ZNF524, ZNF460, ZNF140, ZNF829, ZNF226, ZNF763, ZNF91, ZNF85, ZNF675, KLF7, ZNF133, ZNRF3, ZC3H18, FHL1, RTP5, ZNF644, ZNF655, ZNF502, ZBTB8A, ZNF3, ZNF723, ZFTA, ZNF605, ZNF814, ZNF296, TRIM72, RBM26, ZFX, ZNF846, WDFY1, ZNF782, ZNF841, ZNF580, ZNF786, GTF3A, CSRP2, ZNF714, ESRRA, ZNF106, ZNF430, ZNF22, NR1I2, RNF128, IKZF3, ZNF587, ZNF468, IKZF1, ZFYVE1, CBLL1, ZNF165, ZAR1, ZFYVE16, ZBTB4, DNLZ, PCLO, MARCHF10, ZNF507, KDM5D, ZNF726, GFI1, SH3RF3, SF1, ZNF548, ESRRG, ZFC3H1, NR4A1, LIMS2, MGRN1, SP1, ZGRF1, ZFAND4, CASZ1, LRSAM1, HERC2, TRIM64C, ZNF540, THAP7, ZC3H7A, ZFP41, KAT6A, HIVEP1, NR5A2, RUFY4, LNX2, ZNF418, ZBTB42, ZNF529, KMT2C, MBNL3, ZNF639, SCRT1, ST18, ZNF596, KLF8, SCEL, SP100, RNF126, ZNF154, PRDM5, ZNF573, ZNF474, G2E3, TSHZ3, ZFAND5, ZNF594, ZIK1, SMYD3, NEBL, RNF144A, RC3H2, ZCWPW1, ZNF28, ZNF189, TRIM49C, KLF14, CIZ1, THAP10, OVOL3, NR1H3, ZNF543, FGD5, RNF20, ZNF799, ZNF12, BPTF, ZNF569, KLF9, FHL2, ZNF195, MORC4, DZIP1L, LHX8, MIB1, ZNF233, CSRP1, GLI1, PRDM12, FBXL19, SP5, TRIM51, ZMAT2, PRDM9, TRAIP, ZNF24, RLIM, KMT2B, LNX1, ZNF420, THAP6, ZSCAN1, MORC3, ZNF804B, NR2C1, ZBED3, RXRG, KLF4, EGLN1, FHL3, NR2C2, ZNF43, BIRC7, MKRN2, ZBTB37, ZDHHC4, THAP1, DTX1, ZNF511, ZCCHC18, ZNF875, ZFAND2A, EGR1, ZNF496, ZSCAN26, PEG3, ZNF500, ZNF451, ZNF23, LIMS1, ZNF268, ZNF654, VDR, ZDBF2, ZNF614, ZNF735, RNF31, ZNF503, ZCCHC8, ZNF850, KLF10, ZNF785, ZNF652, NR4A2, MAP3K1, ZNF25, ZDHHC1, ZNF619, SP140, ZNF229, ZFHX3, PDCD2, ZNF274, ING2, RFPL3, RNFT2, ZFPL1, ZC3H15, LIMD2, ZFYVE27, ZNF358, ZNF565, RNF224, KLF6, ING5, FGD4, ZSCAN18, MEX3D, ZNF331, RNF41, ZBTB1, ZNF467, ZBTB43, ZNF175, CNBP, DEAF1, TRIM32, ZNF595, IKZF2, KMT2A, PARP12, ZFAND2B, ZBTB9, RANBP2, IKZF4, KDM2A, ZMIZ1, ZSWIM1, ZNF347, ZNF852, TRIM47, BRAP, ZNF343, ZNF254, ZNF367, THAP12, ING3, XIRP2, ZEB2, TSHZ1, ZNF891, THRB, RNF111, PHF5A, ZNF211, ZC3H12A, ZNF557, ZNF793, SP4, THAP11, ZIM2, TRAF5, ZNF180, ZNF843, ZNF773, NANOS3, OVOL2, TRIM13, MID1, ZNF354B, ZNF350, NR1D2, TADA2B, ZNF208, TRIM49D1, SHARPIN, ZBTB2, ZMYND11, UBOX5, DTNA, ZNF625, ZNF530, USP19, TRIM38, ZBTB25, TRIM61, ZNF609, TRIM74, DTX3L, TGFB1I1, ZC4H2, PEX2, RNF115, RERE, ATMIN, ZBTB11, ZNF277, MARCHF6, THAP5, ZNF473, ZSCAN29, ADNP, NHLRC1, ZSWIM2, ZNF92, NSD3, VPS11, OVOL1, ZNF599, FIZ1, JADE2, E4F1, MTF2, MTMR3, TRIM69, ZFP36, ZNF383, ZMAT4, TRAF2, TRIM59, ARK2C, ZNF513, EGR3, ZSCAN32, GFI1B, ZBTB16, KDM5B, ZMYM1, ZFYVE21, RNF169, ZNF429, ZNF407, ZSCAN23, ZFP64, MARCHF4, RNF2, RFPL2, ZSCAN20, ZNF653, RNF212B, PDLIM1, NR2F6, ZFHX4, RNF175, ZBTB14, RNF32, KLF5, ZKSCAN3, ESRRB, ZNF692, LONRF1, ZNF790, ZNF597, TRIM23, ZNF143, ZNF8, PCGF5, ZNF804A, TRIM35, ZFP82, NEURL3, ZNF75D, ZSCAN22, ZNF724, ZNF44, ZCCHC13, GLIS3, VPS41, LIG3, ZNF689, ZNF708, RNF182, RBBP6, L3MBTL1, PDLIM3, ZNF385D, LHX2, ZRANB2, PHF14, RNF26, TRIM28, PJA2, TRIM49, ZNF622, ZNF571, ZNF518A, ZNF30, ZNF490, ZNF526, SP9, CHD5, ZSWIM4, ZNF394, RNF17, GATA1, ZNF253, ZNF223, FHL5, ZC2HC1C, HNF4G, ZBTB46, ZNF212, KAT5, ZNF512B, ZNF648, EGR2, NR1I3, THAP8, RUNX1T1, VEZF1, ZNF578, MID2, ZNF280A, ZNF649, ZBTB8B, RNF34, RARG, WDFY2, SQSTM1, ZNF546, ZNF408, ZNF517, ZNF16, ZNF749, ZNF775, MARCHF11, RNFT1, RTP4, ZNF322, TAF15, ZNF101, RNF130, RNF168, ZNF860, ZNF600, ZNF736, ZNF311, TRIM65, HGS, ZNF329, ZFYVE26, ZNF385C, ZNF441, ZNF462, ZNF333, MTA2, BIRC2, WTIP, ZNF404, ANKMY2, ZFTRAF1, GIN1, ZNF236, ZNF93, THAP4, ZNF33B, ZFAT, GLIS2, ZNF879, NPLOC4, TRIM24, ZFHX2, NFX1, BAZ1A, ZPR1, TRIM45, LMO3, TRIM60, PHF8, PRDM2, FBLIM1, TRIM46, SWSAP1, CXXC1, ZNF346, RTP3, ZNF35, DTX4, ZC3H12B, ZMYM3, YY2, RBAK, ISL2, LIMS4, ZNF853, ZNF845, RNF215, SCRT2, ZNF710, ZNF506, UHRF1, TRIM64B, ZNF200, SH3RF1, ZNF821, ZNF705B, ZNF706, ZNF813, ZNF362, ZNF792, ZNF585A, ZMYND10, ZNF761, KLF3, BIRC3, PIAS1, ZNF263, ZNF285, RNF113A, ZC3H6, ZC3H10, ZNF304, ZIC1, ZC3H11A, ZNF687, PDLIM2, ZNF491, ZC3HC1, ZNF705G, ZNF257, PRDM7, ZBTB48, ZNF484, ZNF98, RNF214, ZNF214, KAT6B, ZNF680, ZNF398, ZNF541, ZDHHC22, NR0B1, OSR1, ZNF19, ZDHHC19, ZNF225, CHFR, ZNF2, ZNF805, KMT2E, LHX3, PDZRN3, KLF1, MEX3B, MLLT10, ZBTB32, ZNF566, ZNF716, ZSWIM8, ZNF282, ZNF544, TRIM58, TRIM39, RNF150, ZNF14, KLF13, ZSCAN5A, ZNF324B, ZNF260, HELZ2, SP110, ZFP69B, ASH2L, RNF148, TRIM75, ZNF583, NSD1, ZNRF2, ZNF433, ZNF670, PCGF3, ZNF682, RNF13, ZNF521, ZNF493, ZNF701, CCNB1IP1, ZUP1, ZKSCAN1, ZNF681, ZNF423, ZNF771, GATA6, TRIM49D2, RBX1, ZNF83, FGD1, ZNF469, UNK, ZNF224, ZKSCAN5, GATAD2A, ZDHHC16, ZFP91, ZNF839, ZDHHC13, PHF20L1, RNF152, FYCO1, ZNF630, ABLIM1, ZNF835, ZNF385B, PYGO1, ZNF628, ZNF395, ZNF74, MARCHF7, ZNF57, TRIML1, NEURL1B, ZFP30, MTA3, ZNF480, ZXDA, ZMYM6, ZNF134, ZNF415, ZNF445, ZNF780A, NBR1, ZNF765, RFPL1, DBF4, ZNF432, ZNF114, SALL2, ZNF740, CBLC, ZNF416, RNF167, ZNF419, ZSCAN4, FGD3, GATAD2B, ZNF439, ZNF354C, ZBTB34, NR1H2, PIKFYVE, ZNF397, ZFYVE28, RING1, ZNF320, ZNF410, ZNF276, RTP1, ZNF624, INSM2, ZNF827, LMO4, LYAR, ZSCAN10, RNF44, ZFP36L1, ZNF37A, MZF1, RNF11, NR2F1, ZDHHC24, NOAZFP, ABLIM3, ZNF213, ZNF703, ZNF618, TRIM4, ZNF248, ZNF525, KMT2D, PRICKLE2, ZMAT5, ZNF366, RARA, TTC3, ZNF318, ZNF789, BRPF1, NSMCE1, ZHX2, ZBTB18, ZIC5, ZNF235, XIAP, LMO1, ZNF579, MKRN3, ZNF880, CHAMP1, RNF112, ZNF266, ZNF426, TRIM5, ZSWIM6, CXXC5, RNF217, ZNF660, ZNF365, PPARG, YY1, LIMK1, ZNF777, TRAF4, ZBTB45, PXN, ZNF497, RNF14, ZNF564, RNF183, RTL3, ZFP1, TRIM71, TRIM54, ZDHHC5, CTCF, ZNF587B, ING4, KLF12, ZFY, TRAF7, SP3, ZDHHC2, NR3C1, KDM7A, NR1D1, ZNF324, MAZ, RNF19B, ZNF280C, ZMYM5, RSF1, PRICKLE1, ZNF487, WIZ, NR1H4, LIN28A, ZNF646, ZBTB40, PLAGL1, TET1, AMFR
